Paper: PMC11294833 (part 4 of 4)
Gene lists read by software from the paper's tables and supplementary files (Rummagene). Names were converted to human gene symbols, whatever the organism studied; row order is not kept.

Column: mmc4.xlsx-C_Comparison_other_studies-Gene_symbol
Genes (2462): AAAS AAR2 AARS2 AATF ABCC1 ABCC2 ABCC3 ABCD3 ABCF1 ABCF2 ABHD12 ABI1 ABI2 ABLIM1 ABRAXAS2 ACAA1 ACAA2 ACACA ACACB ACAD10 ACAD9 ACADM ACADS ACADSB ACADVL ACAT1 ACBD3 ACBD5 ACIN1 ACLY ACO2 ACOT1 ACOT2 ACOT9 ACSF3 ACSL3 ACSL4 ACTA2 ACTG1 ACTL6A ACTN1 ACTN4 ACTR1A ACTR2 ACTR3 ACYP2 ADAR ADD1 ADGRB1 ADNP ADRM1 AFAP1 AFDN AFF4 AGFG1 AGMAT AGO3 AGPS AGR2 AHCTF1 AHCY AHCYL1 AHNAK AHNAK2 AHSA1 AIFM1 AIFM2 AIMP1 AIMP2 AK2 AKAP1 AKAP12 AKAP13 AKAP17A AKAP8 AKAP8L AKR1B10 AKR1B15 AKR1C2 AKR1C4 ALDH18A1 ALDH1A1 ALDH1B1 ALDH2 ALDH3A1 ALDH3A2 ALDH3B1 ALDH4A1 ALDOA ALG1 ALG2 ALYREF AMHR2 ANAPC1 ANAPC4 ANAPC5 ANAPC7 ANKHD1 ANKLE2 ANKRD17 ANLN ANTXR1 ANXA1 ANXA11 ANXA4 ANXA7 AP1B1 AP1G1 AP1M1 AP2A1 AP2A2 AP2B1 AP2M1 AP2S1 AP3B1 APC API5 APOBEC3B APOBEC3D APTX AQR ARCN1 ARF1 ARF4 ARF5 ARF6 ARFGAP1 ARGLU1 ARHGEF17 ARID1A ARID1B ARID2 ARID4B ARL1 ARL6IP4 ARL8A ARPC1B ARPC2 ARPC3 ARPC4 ASCC1 ASCC2 ASCC3 ASF1B ASH2L ASPH ATAD1 ATAD2 ATAD3A ATAD3B ATAD5 ATF1 ATG9A ATL2 ATL3 ATP13A1 ATP1A1 ATP2A2 ATP2B1 ATP2C1 ATP5F1A ATP5F1B ATP5F1C ATP5MF ATP5MG ATP5MK ATP5PD ATP5PO ATP6V0D1 ATP6V1A ATP6V1B2 ATP6V1D ATP6V1E1 ATP6V1G2 ATP6V1H ATP7A ATRX ATXN2 ATXN2L AUP1 AURKA AURKB AXL BABAM1 BABAM2 BAG2 BAG4 BAG5 BAG6 BAIAP2 BAIAP2L1 BANF1 BASP1 BAZ1A BAZ1B BAZ2A BBX BCAP31 BCAS2 BCKDHA BCLAF1 BCORL1 BEND3 BET1 BET1L BICD1 BIRC6 BLM BMP2K BMS1 BNIP1 BOD1L1 BOLA2 BOP1 BPHL BPTF BRCA1 BRCA2 BRCC3 BRD4 BRD7 BRIP1 BRIX1 BTF3 BTRC BUB3 BUD13 BUD31 BYSL BZW1 C17orf75 C19orf25 C1QBP C1orf35 C2CD5 CACYBP CAD CALCOCO2 CALD1 CAMK2D CAMK2G CAND1 CANX CAPN1 CAPN2 CAPNS1 CAPRIN1 CAPZA1 CAPZA2 CAPZA3 CAPZB CARM1 CASK CAT CAV1 CAVIN1 CBLL1 CBX1 CBX3 CBX5 CBX8 CCAR1 CCAR2 CCDC12 CCDC137 CCDC6 CCNB1 CCNH CCNK CCNL1 CCNT1 CCT2 CCT3 CCT4 CCT5 CCT6A CCT7 CCT8 CD2AP CD2BP2 CD44 CDC16 CDC23 CDC27 CDC37 CDC40 CDC42 CDC42BPA CDC42BPB CDC5L CDC73 CDCA2 CDCA5 CDCA8 CDH1 CDH2 CDIPT CDK1 CDK11A CDK12 CDK13 CDK5RAP1 CDK5RAP3 CDK7 CDK9 CDKAL1 CDKN2AIP CDR2 CDS2 CDYL CEBPZ CELF1 CEMIP2 CENPB CENPF CENPV CEP131 CEP170 CEP350 CEP55 CFAP20 CFL1 CGAS CHAMP1 CHCHD3 CHCHD4 CHD1 CHD3 CHD4 CHD6 CHERP CHLSN CHMP4B CHMP6 CIP2A CISD2 CIT CIZ1 CKAP4 CKAP5 CLASP1 CLASRP CLCC1 CLINT1 CLMN CLP1 CLPX CLTA CLTC CLUH CMAS CMTR1 CNN3 CNNM1 CNOT1 CNOT11 CNOT12 CNOT2 CNOT3 CNOT7 CNOT9 CNP COASY COIL COMMD10 COMT COPA COPB1 COPB2 COPE COPG1 COPG2 COPS2 COPS3 COPZ1 COQ3 COQ6 COQ8A COQ8B CORO1B CORO1C COX17 COX4I1 COXFA4 CPNE1 CPNE3 CPNE4 CPNE7 CPOX CPS1 CPSF1 CPSF2 CPSF3 CPSF4 CPSF6 CPSF7 CPT1A CPT2 CRIP2 CRKL CRNKL1 CRNN CROCC CRYZ CS CSDE1 CSE1L CSNK1A1 CSNK2A2 CSNK2A3 CSNK2B CSRP1 CSRP2 CSTB CSTF1 CSTF2 CSTF2T CSTF3 CSTPP1 CTBP2 CTCF CTNNA1 CTNNA2 CTNNB1 CTNND1 CTPS1 CTR9 CTSB CTSL CTTN CUL1 CUL4A CUL4B CUX1 CWC15 CWC22 CWC25 CYB5A CYBC1 CYFIP2 CYP24A1 CYP2S1 DAP3 DAPK1 DARS1 DARS2 DAZAP1 DBN1 DBNL DBT DCAF13 DCAF7 DCBLD2 DCD DCTN1 DCTN2 DDB1 DDRGK1 DDX1 DDX10 DDX17 DDX18 DDX19B DDX20 DDX21 DDX23 DDX24 DDX27 DDX31 DDX39A DDX39B DDX3X DDX3Y DDX41 DDX42 DDX46 DDX47 DDX49 DDX5 DDX50 DDX51 DDX52 DDX54 DDX55 DDX56 DDX6 DDX60L DECR2 DEK DENND4C DERL1 DGCR8 DGUOK DHCR7 DHRS3 DHRS7 DHX15 DHX16 DHX29 DHX30 DHX32 DHX33 DHX35 DHX36 DHX37 DHX38 DHX57 DHX8 DHX9 DIAPH1 DIDO1 DIMT1 DIS3 DKC1 DLAT DLD DLG1 DLG5 DLST DMAP1 DNAJA1 DNAJA2 DNAJA3 DNAJB6 DNAJC10 DNAJC11 DNAJC13 DNAJC7 DNM1 DNM2 DNMT1 DNTTIP1 DNTTIP2 DOCK7 DPF2 DPM1 DPY30 DPYSL2 DRG1 DROSHA DSG2 DSN1 DSP DST DSTN DUT DVL2 DYNC1H1 DYNC1LI1 DYNLL2 EAPP EARS2 EBNA1BP2 ECH1 ECHS1 ECT2 EDC3 EDC4 EEA1 EED EEF1B2 EEF1D EEF1E1 EEF1G EEF2 EFHD2 EFL1 EFR3A EFTUD2 EGFR EGLN1 EHBP1 EHBP1L1 EHD2 EHD3 EHMT1 EHMT2 EIF2A EIF2AK2 EIF2S2 EIF2S3B EIF3A EIF3B EIF3CL EIF3D EIF3E EIF3F EIF3G EIF3H EIF3I EIF3J EIF3K EIF3L EIF3M EIF4A2 EIF4A3 EIF4B EIF4E2 EIF4G1 EIF4G2 EIF4G3 EIF4H EIF5AL1 EIF5B EIF6 ELAC2 ELAVL1 ELL ELOA ELOC ELOVL5 ELP1 EMC1 EMD EME1 EMG1 EML4 EMSY ENO1 EP300 EP400 EPB41L1 EPB41L2 EPB41L4B EPHA2 EPN2 EPN3 EPRS1 EPS15L1 EPS8L2 ERAL1 ERBIN ERCC2 ERCC3 ERCC4 ERCC5 ERGIC2 ERH ERLIN1 ERLIN2 ERO1A ESCO2 ESF1 ESS2 ESYT1 ESYT2 ETF1 ETFA ETFB ETFDH EWSR1 EXD2 EXOSC1 EXOSC10 EXOSC2 EXOSC3 EXOSC4 EXOSC5 EXOSC6 EXOSC7 EXOSC8 EXOSC9 EZH2 EZR FABP6 FADS1 FADS2 FAF2 FAM120A FAM50B FANCD2 FANCI FAR1 FARS2 FARSA FARSB FASN FASTKD2 FASTKD4 FASTKD5 FAU FBL FBLL1 FDXR FECH FEN1 FERMT1 FGF2 FH FHL2 FIGNL1 FIP1L1 FKBP15 FKBP3 FKBP4 FKBP8 FLAD1 FLII FLNA FLNB FLOT1 FLOT2 FLYWCH1 FLYWCH2 FMR1 FN3KRP FNBP4 FNDC3A FNDC3B FOSL1 FOSL2 FOXK1 FRG1 FTSJ3 FUBP1 FUBP3 FUS FXR1 FXR2 FYCO1 G3BP1 G3BP2 G6PD GADD45GIP1 GAK GANAB GAPDH GAR1 GARS1 GART GATAD1 GATAD2A GATAD2B GATD3 GBF1 GCC2 GCN1 GEMIN2 GEMIN4 GEMIN5 GEMIN6 GET4 GFM1 GFM2 GFPT1 GGCT GIGYF2 GIT1 GKAP1 GLDC GLE1 GLRX5 GLS GLUD2 GLYR1 GMPS GNA13 GNAI1 GNAI2 GNAS GNB1 GNG12 GNL2 GNL3 GNL3L GNPAT GOLGA2 GOLGA3 GOLGA4 GOLGA5 GOLGB1 GOPC GOSR1 GOT2 GPAT3 GPAT4 GPATCH1 GPATCH4 GPATCH8 GPD2 GPKOW GPRC5A GPS1 GRAMD1A GRAMD1B GRAMD2B GRPEL1 GRWD1 GSPT1 GSPT2 GSR GSTK1 GSTP1 GTF2A1 GTF2F2 GTF2H1 GTF2I GTF3C1 GTF3C2 GTF3C3 GTF3C4 GTF3C5 GTF3C6 GTPBP4 GTPBP6 H1-10 H1-2 H1-3 H1-4 H1-5 H2AC11 H2AX H2AZ2 H2BC1 H2BC26 H2BC4 H3-7 H4C1 HACD3 HACL2 HADH HADHA HADHB HARS2 HAT1 HAUS6 HBD HCCS HCFC1 HCK HDAC1 HDAC2 HDAC3 HDAC7 HDGF HDGFL2 HDHD3 HDHD5 HDLBP HEATR1 HELLS HERC2 HEXIM1 HFE HGS HINT2 HIP1 HK1 HKDC1 HLA-E HM13 HMCN1 HMGCL HMMR HMOX2 HNF1B HNRNPA0 HNRNPA1L2 HNRNPA2B1 HNRNPA3 HNRNPAB HNRNPC HNRNPD HNRNPDL HNRNPF HNRNPH1 HNRNPH2 HNRNPH3 HNRNPK HNRNPL HNRNPLL HNRNPM HNRNPR HNRNPU HNRNPUL1 HNRNPUL2 HP1BP3 HPCA HPRT1 HRAS HSD17B10 HSD17B11 HSD17B12 HSDL1 HSDL2 HSP90AA1 HSP90AB1 HSP90B1 HSPA1A HSPA2 HSPA4 HSPA5 HSPA6 HSPA8 HSPA9 HSPB1 HSPBP1 HSPD1 HSPE1 HSPH1 HTATSF1 HUWE1 IARS1 IARS2 IBA57 ICE1 ICE2 IDH2 IDH3A IDH3B IDH3G IFI16 IGBP1 IGF2BP1 IGF2BP3 IGF2R IK ILF2 ILF3 IMMT IMP3 IMPDH2 INA INCENP INF2 ING3 INPP5K INTS1 INTS10 INTS12 INTS13 INTS14 INTS15 INTS4 INTS5 INTS6 INTS7 IPO5 IPO7 IQGAP1 IRF2BP1 IRF2BP2 ISCA2 ISOC2 IST1 ISY1 ITGA3 ITGA6 ITGB1 ITGB4 ITGB6 ITPR2 ITPR3 ITPRID2 JAK1 JCAD JPT1 JPT2 JUNB JUND JUP KANK1 KANK2 KAT5 KATNAL2 KCTD3 KDELR2 KDM1A KDM2A KDM3B KDM6B KHDRBS1 KHSRP KIAA1671 KIDINS220 KIF11 KIF14 KIF16B KIF18B KIF20A KIF20B KIF22 KIF23 KIF2A KIF4A KIF5B KIFC1 KIFC3 KIN KIRREL1 KLC1 KLC2 KLF10 KMT2A KMT2B KNOP1 KNSTRN KPNA1 KPNA2 KPNA3 KPNA4 KPNA6 KPNB1 KRAS KRI1 KRT18 KTN1 KYNU L2HGDH L3MBTL2 LACTB LACTB2 LAMTOR1 LANCL2 LARP1 LARP4 LARP4B LARP7 LARS1 LARS2 LAS1L LASP1 LBR LCLAT1 LDAF1 LDAH LDHA LDHB LEMD3 LENG8 LEO1 LETM1 LGALS1 LGALS3BP LIG3 LIMA1 LIMCH1 LLPH LMNA LMNB1 LMNB2 LMO7 LOC102724594 LONP1 LPCAT1 LPCAT2 LPP LRPPRC LRRC59 LRRFIP1 LRWD1 LSG1 LSM12 LSM14A LSM2 LSM6 LSM8 LUC7L2 LUC7L3 LUZP1 LYAR MACF1 MACO1 MACROH2A1 MAD1L1 MAGED2 MAGOHB MAIP1 MAK16 MAP1B MAP4 MAP7 MAP7D1 MAPK1IP1L MAPRE1 MARCKS MARK1 MARS1 MASTL MAT2A MATR3 MAVS MBD1 MBD2 MBD3 MBNL2 MBOAT7 MCCC1 MCCC2 MCM2 MCM3 MCM3AP MCM4 MCM5 MCM6 MCM7 MCMBP MCU MDC1 MDH2 MDN1 MED1 MED12 MED13 MED14 MED15 MED16 MED17 MED23 MED27 MEPCE MET METTL16 METTL17 MFAP1 MFF MGA MGST1 MGST3 MIA2 MIA3 MICAL2 MICU2 MIDEAS MINK1 MIS18A MIS18BP1 MISP MKI67 MLF2 MLH1 MLLT1 MLPH MMAB MMS19 MNAT1 MORC4 MORF4L2 MOSPD2 MOV10 MPDZ MPHOSPH6 MPRIP MRE11 MRM3 MRPL1 MRPL10 MRPL12 MRPL13 MRPL14 MRPL15 MRPL16 MRPL17 MRPL19 MRPL2 MRPL20 MRPL21 MRPL22 MRPL23 MRPL24 MRPL28 MRPL3 MRPL30 MRPL32 MRPL37 MRPL38 MRPL39 MRPL4 MRPL41 MRPL43 MRPL44 MRPL45 MRPL47 MRPL49 MRPL50 MRPL51 MRPL53 MRPL57 MRPL58 MRPL9 MRPS10 MRPS11 MRPS15 MRPS16 MRPS17 MRPS18B MRPS2 MRPS21 MRPS22 MRPS23 MRPS25 MRPS26 MRPS27 MRPS28 MRPS31 MRPS34 MRPS35 MRPS5 MRPS6 MRPS7 MRPS9 MSH2 MSH3 MSH6 MSN MSRB2 MT-CO2 MTA1 MTA2 MTA3 MTCH2 MTCL1 MTDH MTERF3 MTFR1 MTG1 MTHFD1 MTHFD1L MTHFD2 MTO1 MTPAP MTREX MTUS1 MVP MXRA7 MYBBP1A MYH10 MYH14 MYH9 MYL3 MYL6 MYL9 MYLK MYO15B MYO18A MYO19 MYO1B MYO1C MYO1D MYO1E MYO5A MYO5C MYO6 MYOF NACA NACC1 NAMPT NAP1L1 NAPA NARS2 NASP NAT10 NBAS NBN NCAPD2 NCAPD3 NCAPG NCAPG2 NCAPH NCBP1 NCBP2 NCBP3 NCKAP1 NCLN NCOA3 NCOA4 NCOA5 NCOR1 NCOR2 NDC1 NDFIP1 NDUFA10 NDUFA5 NDUFA9 NDUFS1 NDUFS2 NDUFS3 NDUFS6 NDUFS8 NDUFV1 NDUFV2 NEDD4 NEDD4L NEK9 NELFE NEMP1 NF1 NF2 NFIC NFS1 NFU1 NFYC NGDN NHERF2 NHP2 NHS NIBAN2 NIFK NIN NIP7 NIPBL NIPSNAP2 NKAPL NKRF NLRP2 NME1 NNMT NOC2L NOC3L NOC4L NOL10 NOL11 NOL4 NOL6 NOL8 NOL9 NOLC1 NOM1 NONO NOP14 NOP2 NOP56 NOP58 NOSIP NPC1 NPEPPS NPM1 NPM3 NQO1 NR3C1 NRP1 NSA2 NSD2 NSD3 NSDHL NSF NSFL1C NSRP1 NSUN2 NT5C2 NTPCR NUBPL NUCLEOLIN NUDC NUDT16L1 NUDT19 NUDT21 NUFIP2 NUMA1 NUMB NUP107 NUP133 NUP153 NUP155 NUP160 NUP188 NUP205 NUP214 NUP35 NUP43 NUP50 NUP54 NUP58 NUP62 NUP85 NUP88 NUP93 NUP98 NVL NXF1 OAS3 OAT OCIAD1 OCIAD2 OCLN OCRL OFD1 OGDH OGT OIP5 ORC2 ORC3 ORC5 OSBPL8 OTUB1 OXSR1 P4HB PABPC1 PABPC4 PABPN1 PAF1 PAICS PAIP1 PAK2 PALLD PALM2AKAP2 PALS1 PAPSS2 PARD3 PARK7 PARN PARP1 PARP4 PARS2 PATJ PAWR PAXBP1 PAXIP1 PBRM1 PC PCBP1 PCBP2 PCCA PCCB PCF11 PCID2 PCK2 PCLAF PCM1 PCMT1 PCNA PCYT1A PDAP1 PDCD11 PDCD5 PDCD6 PDCD6IP PDE12 PDE8A PDHA1 PDHB PDHX PDIA3 PDIA6 PDLIM1 PDPR PDS5A PDS5B PDZD11 PDZD8 PEF1 PEG10 PELP1 PES1 PEX1 PEX14 PEX5 PEX6 PFAS PFDN2 PFKFB3 PFKP PFN1 PFN2 PGAM5 PGD PHAX PHB1 PHB2 PHC2 PHC3 PHF14 PHF23 PHF3 PHF5A PHF6 PHLDB2 PHRF1 PI4K2A PI4KA PIAS1 PICALM PIGK PIK3C2A PIK3R4 PINX1 PITRM1 PKM PKMYT1 PKP2 PKP3 PKP4 PLAA PLCD3 PLEC PLEKHA6 PLEKHA7 PLEKHG3 PLIN3 PLK1 PLOD1 PLOD2 PLPBP PLRG1 PLS3 PLXNB2 PML PMPCA PMPCB PMS1 PNN PNO1 PNPLA6 POGZ POLA1 POLA2 POLD1 POLD2 POLD3 POLDIP2 POLDIP3 POLE POLR1A POLR1B POLR1C POLR1E POLR1F POLR1G POLR2A POLR2B POLR2C POLR2E POLR2H POLR2I POLR2L POLR3A POLR3C POLR3F POLRMT POM121C PON2 POP1 POP4 POR PPA1 PPA2 PPAN PPFIBP1 PPHLN1 PPIA PPIE PPIG PPIH PPIL1 PPIL2 PPIL3 PPIL4 PPL PPM1G PPOX PPP1CA PPP1CB PPP1CC PPP1R10 PPP1R12A PPP1R15B PPP1R8 PPP1R9A PPP1R9B PPP2CA PPP2R1A PPP2R2A PPP4R3A PPP6R1 PPP6R3 PQBP1 PRAF2 PRAG1 PRC1 PRDX1 PRDX3 PRDX5 PRDX6 PREB PREX1 PRIM2 PRKAR2A PRKCA PRKDC PRMT1 PRMT5 PRORP PRP4K PRPF18 PRPF19 PRPF3 PRPF31 PRPF38A PRPF38B PRPF4 PRPF40A PRPF40B PRPF6 PRPF8 PRR12 PRRC1 PRRC2A PRRC2B PRRC2C PSIP1 PSMA8 PSMC1 PSMC2 PSMC3 PSMC4 PSMC5 PSMC6 PSMD1 PSMD14 PSMD2 PSMD3 PSMD5 PSME1 PSME2 PSME3 PSME3IP1 PSMG1 PSPC1 PTBP1 PTBP3 PTCD1 PTCD3 PTDSS1 PTGES3 PTK2 PTPN1 PTPN11 PUF60 PUM1 PUM3 PURA PUS1 PUS7 PWP2 PYCR1 PYCR2 PYGB QARS1 QKI QRICH1 QSER1 RAB10 RAB11B RAB11FIP1 RAB11FIP2 RAB11FIP5 RAB12 RAB13 RAB14 RAB18 RAB1A RAB1B RAB21 RAB27B RAB2A RAB32 RAB34 RAB35 RAB3B RAB3D RAB5C RAB6B RAB7A RAB8A RAB9A RAC2 RACGAP1 RACK1 RAD18 RAD21 RAD23B RAD50 RAE1 RAI1 RAI14 RALY RAMAC RAN RANBP2 RANBP3 RANBP6 RANBP9 RANGAP1 RAP1B RAP2A RAP2C RARS1 RARS2 RAVER1 RBBP4 RBBP5 RBBP6 RBBP7 RBFOX1 RBM10 RBM12 RBM12B RBM14 RBM15 RBM15B RBM17 RBM19 RBM22 RBM25 RBM26 RBM27 RBM28 RBM34 RBM39 RBM4 RBM42 RBM47 RBM6 RBM7 RBM8A RBMS2 RBMX RBMX2 RCC1 RCC2 RCL1 RCOR1 RDH11 RDX RECQL RECQL5 REPS1 RETREG3 RFC1 RFC2 RFC3 RFC4 RFC5 RGPD4 RGPD5 RGPD8 RHBDD2 RHEB RHOC RHOF RHOG RHOT1 RHOT2 RIF1 RING1 RINT1 RIOX1 RIOX2 RIPOR2 RLIG1 RMI2 RMP64 RNF121 RNF169 RNF2 RNF20 RNF213 RNF40 RNH1 RNMT RNPS1 RO60 ROCK2 RP9 RPA1 RPA2 RPA3 RPAP3 RPF2 RPL10A RPL10L RPL11 RPL12 RPL13 RPL14 RPL15 RPL17 RPL18 RPL18A RPL19 RPL21 RPL22 RPL23 RPL23A RPL24 RPL26 RPL27 RPL27A RPL28 RPL29 RPL3 RPL30 RPL31 RPL32 RPL34 RPL35 RPL35A RPL36 RPL36AL RPL37A RPL38 RPL4 RPL5 RPL6 RPL7 RPL7A RPL7L1 RPL8 RPL9 RPLP2 RPN1 RPN2 RPP14 RPP30 RPP38 RPRD1B RPRD2 RPS10 RPS11 RPS12 RPS13 RPS14 RPS15A RPS16 RPS17 RPS18 RPS19BP1 RPS2 RPS20 RPS21 RPS23 RPS24 RPS25 RPS27 RPS27L RPS28 RPS3 RPS3A RPS4X RPS5 RPS6 RPS6KA5 RPS7 RPS8 RPS9 RPSA RRAS RRAS2 RRBP1 RRP1 RRP12 RRP1B RRP7A RRP8 RRS1 RSAD1 RSBN1L RSF1 RSL1D1 RSRC2 RTCB RTF2 RTN1 RTN3 RTN4 RTRAF RUFY1 RUVBL1 RUVBL2 RXRA S100A10 S100A11 S100A16 S100A4 S100A6 SACK1H SAE1 SAFB SAFB2 SAMM50 SAP18 SAP30BP SAR1B SARS2 SART1 SART3 SBNO1 SCAF1 SCAF11 SCAF4 SCAMP1 SCAMP2 SCAMP3 SCD SCFD1 SCFD2 SCML2 SCRIB SCYL1 SCYL2 SDCBP SDE2 SDHA SDHB SDR39U1 SEC11A SEC13 SEC16A SEC22B SEC23A SEC23IP SEC24A SEC24B SEC24C SEC31A SEC61A1 SEC61B SEC61G SEH1L SENP1 SENP3 SEPTIN10 SEPTIN11 SEPTIN2 SEPTIN7 SEPTIN9 SERBP1 SERPINB1 SERPINH1 SETD1A SETD2 SETDB1 SETSIP SETX SF1 SF3A1 SF3A2 SF3A3 SF3B1 SF3B2 SF3B3 SF3B4 SF3B5 SF3B6 SFN SFPQ SFSWAP SFXN1 SFXN3 SGPL1 SH3BP4 SHANK2 SHC1 SHCBP1 SHKBP1 SHMT2 SHTN1 SIN3A SIPA1L3 SIRT1 SIRT3 SKP1 SLAIN2 SLC12A2 SLC16A1 SLC1A5 SLC25A1 SLC25A10 SLC25A11 SLC25A13 SLC25A15 SLC25A22 SLC25A3 SLC25A4 SLC25A5 SLC25A6 SLC26A2 SLC27A2 SLC27A4 SLC2A1 SLC30A5 SLC30A6 SLC30A7 SLC33A1 SLC38A2 SLC39A14 SLC3A2 SLC4A1AP SLC4A2 SLC4A7 SLC67A1 SLC7A5 SLIRP SLTM SLU7 SMAD2 SMARCA1 SMARCA2 SMARCA4 SMARCA5 SMARCB1 SMARCC1 SMARCC2 SMARCD1 SMARCD2 SMARCD3 SMARCE1 SMC1A SMC2 SMC3 SMC4 SMC5 SMC6 SMCHD1 SMN1 SMNDC1 SMPD4 SNAP23 SND1 SNRNP200 SNRNP40 SNRNP70 SNRPA SNRPA1 SNRPB2 SNRPC SNRPD1 SNRPD2 SNRPF SNRPN SNTB2 SNU13 SNW1 SNX17 SNX9 SOAT1 SON SP1 SPAG5 SPAG7 SPAG9 SPART SPATS2 SPATS2L SPCS3 SPDL1 SPECC1 SPECC1L SPEN SPOPL SPTAN1 SPTBN1 SPTLC1 SPTY2D1 SQLE SQOR SQSTM1 SRBD1 SRC SRCAP SRD5A1 SREBF1 SREK1 SRFBP1 SRGAP2C SRP14 SRP19 SRP54 SRP68 SRP72 SRP9 SRPK1 SRPK2 SRPRA SRPRB SRRM1 SRRM2 SRRT SRSF1 SRSF10 SRSF11 SRSF3 SRSF4 SRSF6 SRSF7 SRSF8 SRSF9 SSB SSBP1 SSR4 SSRP1 STAG2 STAM STAMBPL1 STAT1 STAT3 STAU1 STAU2 STBD1 STIM1 STIM2 STMN1 STOM STOML2 STRAP STRBP STRN4 STT3A STT3B STX18 STX5 STX7 STX8 STXBP2 STXBP3 SUB1 SUCLA2 SUCLG1 SUCLG2 SUGP1 SUGP2 SUGT1 SUMF1 SUMO1 SUMO3 SUN1 SUPT16H SUPT5H SUPT6H SUPT7L SURF4 SURF6 SUZ12 SVIL SYAP1 SYF2 SYMPK SYNCRIP SYNE1 SYNE2 SYNM SYNPO SYNRG SYTL4 TACC1 TACC2 TADA1 TAF10 TAF12 TAF15 TAF4 TAF5 TAF5L TAF6 TAF6L TAF9B TAGLN2 TAMM41 TARDBP TARS2 TASOR TASOR2 TAX1BP1 TAX1BP3 TBC1D5 TBCB TBL1XR1 TBL1Y TBL2 TBL3 TCERG1 TCOF1 TCP1 TDP2 TECR TENT4B TEX10 TEX2 TEX264 TFAM TFB2M TFG TFIP11 TFRC TGM2 THAP9 THNSL1 THOC1 THOC2 THOC3 THOC6 THRAP3 TIMELESS TIMM23 TIMM29 TIMM50 TJP1 TK1 TKT TLK2 TLN1 TM9SF3 TMEM160 TMEM165 TMEM209 TMEM33 TMF1 TMOD3 TMPO TMSB4X TMX1 TNFRSF1A TNIK TNPO1 TNPO3 TNRC6A TNS3 TOLLIP TOMM22 TOMM40 TOMM70 TOP1 TOP2A TOP2B TOP3A TOR1AIP1 TOR1AIP2 TOR4A TOX4 TP53BP1 TPD52L2 TPM4 TPR TPX2 TRA2A TRA2B TRAM1 TRAP1 TRAPPC9 TRIM23 TRIM24 TRIM25 TRIM27 TRIM28 TRIM33 TRIM4 TRIP11 TRIP12 TRIP4 TRMT10C TRMT1L TRMT2B TRMT6 TRMT61A TRMU TRRAP TRUB2 TSFM TSG101 TSLIG3A TSLIG3B TSPYL1 TSSC4 TTC1 TTC19 TUBA3E TUBA4A TUBA8 TUBAL3 TUBB TUBB3 TUBB4A TUBB4B TUBB6 TUBG1 TUFM TWF2 TWNK TXLNA TXN TXNDC12 TXNDC5 TXNL1 TXNRD1 TYW1B U2AF2 U2SURP UACA UBA1 UBAP2 UBAP2L UBC UBE2A UBE2I UBP1 UBQLN4 UBR5 UBTF UBXN1 UCHL1 UGDH UHRF1 UIMC1 UNC45A UNC93B1 UPF1 UQCRC1 UQCRC2 URB1 URB2 USE1 USO1 USP10 USP11 USP28 USP3 USP33 USP34 USP36 USP39 USP42 USP5 USP7 USP9Y UTP14A UTP15 UTP18 UTP20 UTP3 UTP4 UTP6 UTRN UTS2 UXT VAC14 VAMP5 VANGL1 VAPA VAPB VASP VAT1 VBP1 VCL VCP VDAC1 VDAC2 VDAC3 VEZF1 VEZT VIM VIRMA VMP1 VPS13C VPS29 VPS35 VPS72 VRK2 VRK3 VWA8 WAC WASHC2A WBP11 WDFY1 WDHD1 WDR1 WDR11 WDR12 WDR18 WDR26 WDR3 WDR33 WDR36 WDR43 WDR46 WDR55 WDR70 WDR72 WDR75 WDR77 WDR82 WDR83 WFS1 WRNIP1 WTAP XAB2 XIAP XPC XPO1 XPR1 XRCC5 XRCC6 XRN1 XRN2 XTBD1 YARS2 YBX1 YBX3 YIF1B YLPM1 YTHDC1 YTHDC2 YTHDF1 YTHDF2 YTHDF3 YWHAB YWHAE YWHAG YWHAQ YWHAZ YY2 ZBED5 ZBTB10 ZBTB11 ZBTB21 ZBTB38 ZBTB7A ZC3H11A ZC3H13 ZC3H14 ZC3H15 ZC3H18 ZC3H4 ZC3HAV1 ZC3HC1 ZCCHC3 ZCCHC8 ZDHHC17 ZDHHC5 ZFC3H1 ZFHX3 ZFP91 ZFR ZFYVE16 ZMAT2 ZMYM2 ZMYM3 ZMYM4 ZMYND8 ZNF148 ZNF185 ZNF207 ZNF217 ZNF280C ZNF280D ZNF281 ZNF318 ZNF326 ZNF384 ZNF428 ZNF512 ZNF592 ZNF598 ZNF609 ZNF618 ZNF638 ZNF687 ZNF800 ZNHIT6 ZRANB2 ZW10 ZWINT ZYX
